Source: Rummagene, which extracts columns of genes from supplementary tables. Genes are given as human symbols even where the study used another organism, and not in the table's order.

Genes (14): CD68, CD86, CD2, CSF1R, CCL2, IL10, CD79A, PTGS2, IRF5, CD19, CD8B, CD8A, CD3D, CD3E
Column: diagnostics-12-02953.pdf-1-Unnamed_1

Genes (49): TBX21, IL10, LAG3, CD86, KIR2DL1, CD3D, CD3E, KIR3DL1, IL21, IRF5, STAT6, FOXP3, BCL6, TNF, MS4A4A, CD79A, KIR2DL3, IL13, CTLA4, HLA-DPB1, CCL2, GATA3, CCR7, KIR2DS4, KIR3DL3, STAT4, HLA-DQB1, TGFB1, KIR3DL2, STAT5A, CD19, HLA-DPA1, STAT1, CD2, HAVCR2, IL17A, STAT5B, CD68, CD8A, CCR8, CD8B, HLA-DRA, KIR2DL4, STAT3, GZMB, CSF1R, VSIG4, PTGS2, CD163
Column: diagnostics-12-02953.pdf-2-Unnamed_1

Paper: PMC9777148
